Paper: PMC6430832 (part 3 of 4)
Gene lists read by software from the paper's tables and supplementary files (Rummagene). Names were converted to human gene symbols, whatever the organism studied; row order is not kept.

Column: 41467_2019_9307_MOESM12_ESM.xlsx-Data_9_Gordon-Supplementary_Data_9_Centroids_of_Gordon_MPM_subtypes
Caption: 0.05, AUC > 0.8. The centroids for each classification are reported in Supplementary Data **9**  Supplementary Data 9
Genes (1375): AAMDC AANAT AAR2 AASDHPPT ABCB9 ABCC2 ABI1 ABI3BP ACADS ACE ACLY ACOXL ACTA2 ACTB ACTN1 ACTN4 ACTR2 ACTR3 ACTR6 ADAM12 ADAM2 ADGRB3 ADGRG1 ADGRG2 AEN AGO1 AHCY AHCYL1 AHSA1 AHSG AIDA AKAP17A AKAP6 ALCAM ALDH18A1 ALDH3A2 ALPK3 ALPL AMMECR1 ANGPT1 ANGPTL7 ANKEF1 ANKRD40CL ANXA1 ANXA4 ANXA5 ANXA7 ANXA8 AP4E1 APC2 APEH API5 APLP2 APOA4 AQP4 AQP9 ARF1 ARFIP2 ARHGAP11A ARHGEF17 ARHGEF40 ARL5A ARPC2 ARPC3 ARSD ARSF ASB9 ASCC3 ASCL1 ASF1A ASXL1 ATG9A ATP1B1 ATP2B1 ATP2B3 ATP5F1A ATP5F1C ATP5PD ATP6AP1 ATP6V0A4 ATP6V0B ATP6V0D1 ATP6V1E1 ATP7B ATP8A1 ATXN2L AZI2 AZIN1 B3GALT1 BABAM1 BACH2 BAIAP3 BARX2 BCL11B BCL7A BCS1L BET1 BGN BIK BIRC5 BLM BMP1 BMPR1B BNC1 BPY2 BRD7 BRME1 BSCL2 BSG BTBD3 BTBD8 BTN3A3 BUB3 BZW1 C11orf58 C1D C1GALT1 C1R C1S C1orf216 C3 C8G CA4 CA5B CABP2 CACNA1B CACNA1S CACNA2D2 CAD CADPS2 CALB2 CALM1 CALR CALU CAMK2N1 CAMSAP2 CANX CAP1 CAPN1 CAPN10 CAPNS1 CAPRIN2 CARHSP1 CASK CASP1 CASP4 CASP6 CATSPERG CBARP CBR1 CBX1 CBX6 CBX8 CCDC134 CCDC198 CCL1 CCL11 CCL2 CCNB1IP1 CCNL2 CCR6 CCRL2 CCT2 CCT3 CCT7 CD164 CD200 CD24 CD34 CD81 CD8B CD99 CDA CDC20 CDC37 CDC45 CDCA4 CDH11 CDHR1 CDIP1 CDK1 CDK4 CDKL1 CDKN2B CDKN3 CEBPD CEL CELA2A CELA3B CELF1 CELF2 CELSR1 CEMP1 CENPE CENPN CEP170 CERS2 CES1 CETN1 CETN2 CFAP20 CFAP43 CFAP68 CFB CFHR5 CFI CFL1 CHAD CHMP2A CHMP2B CHN1 CHP1 CHPF2 CHRD CHRDL1 CHRFAM7A CHRM5 CHRNA1 CHRNA4 CHRNB1 CHST10 CHSY1 CIAO2B CIT CKAP4 CLIC5 CLIP1 CLK2 CLPP CMAS CMTR1 CNBP CNGB1 CNGB3 CNN2 CNOT8 CNPY3 CNTN1 COA4 COL10A1 COL16A1 COL1A1 COL1A2 COL2A1 COL3A1 COL4A1 COL4A2 COL5A1 COL5A2 COL5A3 COL6A3 COMMD4 COPB2 COPE COPG1 COPS5 COQ9 COX5B COX6A1 COX6B1 COX6C COX7B COX8A CPB1 CPEB3 CPNE3 CPPED1 CRABP2 CRISP1 CRKL CRTAC1 CRYBA1 CSAG2 CSF3 CSN3 CSPG4 CSPP1 CSRNP3 CSRP2 CSRP3 CST1 CSTF2T CTAG1A CTBP1 CTNNBL1 CTNND1 CTSA CWH43 CXCL1 CXCL6 CYB5A CYB5R3 CYCS CYP2A7 CYP2C18 CYP46A1 CYP4F11 CYP4F8 CZIB DAB1 DACH1 DACT1 DAP3 DAPP1 DBH DBN1 DBNDD1 DCAF13 DCAF6 DCAKD DCBLD2 DCHS1 DCHS2 DCUN1D4 DDA1 DDAH1 DDAH2 DDI2 DDN DDOST DDX4 DDX56 DECR1 DECR2 DEF8 DENND2A DERL1 DERL2 DGKE DHPS DHRS12 DHTKD1 DHX30 DHX38 DIMT1 DKK3 DLD DLG4 DLGAP1 DLGAP4 DLGAP5 DLX6 DNAJB9 DNAJC10 DNAJC13 DNM1 DOCK4 DOK2 DPYSL3 DSP DTL DUSP21 DYNC1I2 DYNC2LI1 DYNLRB1 E2F5 EAPP ECE2 ECHDC2 ECHS1 ECM1 EDAR EDDM3B EDEM3 EDIL3 EDN3 EDNRA EFEMP2 EID1 EIF1AX EIF1AY EIF2AK3 EIF2B5 EIF3G EIF4E2 ELN EMC6 EMP2 EMX1 EN1 ENAH ENPP4 ENTPD2 EPHA1 EPHA3 EPHB1 EPS15L1 ERG ERICH1 ERVMER34-1 ETFA ETV2 EVX1 EXT2 EZH2 F2R FA2H FABP3 FAM153A FAM20B FAP FARP1 FBLN5 FBN1 FBN2 FBXO22 FBXO3 FBXO5 FBXW12 FECH FERMT2 FGA FGB FGD2 FGF16 FGF20 FGF23 FGF7 FHL3 FHOD3 FIBP FIS1 FKBP10 FKBP2 FLAD1 FLNA FMO3 FN1 FN3K FNDC8 FNIP1 FNTA FOXD1 FOXE1 FOXF2 FOXL1 FOXN3 FPGT-TNNI3K FRMPD1 FSCN1 FSTL1 FTSJ1 FUT1 FXYD6 FYCO1 FZD2 FZD5 FZD6 FZD9 G6PC2 GABARAP GABARAPL2 GAGE12F GALNT12 GANAB GAPDH GAS7 GATA2 GATC GBX2 GCG GCSH GDE1 GDI2 GEMIN4 GET1 GFPT2 GFRA1 GH1 GHITM GIGYF2 GIPR GKN1 GLO1 GLS GLYR1 GNB1 GNPDA1 GOLPH3L GORASP2 GPC3 GPC4 GPI GPR18 GPR32 GPS1 GPX1 GPX7 GRAMD1C GREM1 GRIA1 GRIA3 GRK3 GRK4 GRN GRTP1 GSAP GSTA1 GSTA3 GTF2A1 GTPBP2 GUCA2B GUCY1B1 GYG1 GYPA H1-6 H2AB1 H2AC18 H2BC12L H2BC9 H3-3A HACD3 HADHA HAND2 HAO1 HAUS7 HCRT HDAC2 HDGF HEATR1 HERPUD1 HEY1 HIKESHI HJURP HLA-G HMG20B HMGB1 HMGCS2 HMGN4 HMMR HNF4G HNRNPAB HNRNPC HNRNPF HNRNPK HNRNPR HOXB13 HOXC10 HOXC8 HOXD10 HP HPR HPS5 HPSE2 HS3ST3B1 HS6ST1 HSD17B6 HSDL2 HSP90AA1 HSP90AB1 HSP90B1 HSPA14 HSPA5 HSPA8 HSPA9 HSPB3 HSPD1 HSPE1 HSPE1-MOB4 HTR1E HTR3A HTR7 HYAL1 ICAM4 ICOS ID3 IFIT1 IFIT3 IFIT5 IFITM2 IFITM3 IFNA10 IFNA4 IFNAR2 IFRD2 IFT25 IGF2 IGF2BP2 IGFBP7 IGSF1 IGSF9B IHH IL10RB IL12RB2 IL13 IL17A IL18 IL1B IL1R1 IL1RN IL3 IL4R IL6R ILF2 IMP3 IMPA2 INHBA INVS IPCEF1 IRS1 ITGA7 ITPA IZUMO4 JAM3 JCAD JMJD6 JTB JUP KALRN KCNE1 KCNE2 KCNE5 KCNG1 KCNH6 KCNJ12 KCNK15 KCNK5 KCNK7 KCNMA1 KCTD2 KCTD3 KDELR2 KDR KHDRBS2 KIAA0513 KIAA0753 KIAA1614 KIF14 KIF18B KIF23 KIF24 KIF4A KIFBP KIR2DL3 KIR3DL3 KLF8 KLHL23 KLRF1 KMT2D KPNA2 KRR1 KRT12 KRT14 KRT16 KRT19 KRT20 KRT75 KRT81 KRTAP1-3 KRTAP2-3 LACTB2 LAMC1 LAMTOR2 LARP4B LBP LDHA LGALS1 LGALS3BP LGALS8 LGI1 LHCGR LHFPL6 LHX1 LIAS LILRA3 LIMD1 LMBRD1 LMNB2 LMX1B LOC100533997 LOXL1 LOXL2 LRIT1 LRPPRC LRRC15 LRRC59 LRRC75B LRRTM4 LSM2 LSM7 LTA LTBP2 LUZP2 LYPLA1 MAB21L2 MACROH2A1 MAEA MAGEA2 MAGED1 MAGED2 MAGOH MAP1LC3B MAP3K8 MAP7D1 MAPK4 MAPK6 MAPK9 MAT1A MAT2B MBOAT2 MCAM MCHR1 MCM7 MDH1 MDK MECR MED13 MED8 MEP1A MEPE MEST MET METAP2 METTL5 METTL8 MFAP2 MFAP5 MIF MKI67 MLH1 MMADHC MME MMP11 MMP19 MMP7 MOGAT2 MORC1 MORF4L1 MPO MPPE1 MRFAP1L1 MRPL13 MRPL15 MRPL16 MRPL23 MRPL24 MRPL3 MRPL34 MRPL42 MRPS15 MRPS18B MRPS28 MRPS31 MRPS34 MSC MSH2 MSI1 MSLN MSMB MSN MST1R MTA2 MTHFD1 MTHFR MTMR7 MTREX MUC6 MUC7 MVD MXI1 MYDGF MYF6 MYH1 MYH9 MYL9 MYO1B MYO1E MYO7B MYOD1 MYOM1 MYOZ2 MYRIP NAA50 NAE1 NAGK NANOG NAP1L1 NAPA NAV2 NAV3 NBN NBR1 NCBP2 NCK2 NCOA1 NCOA4 NDFIP1 NDUFA10 NDUFA13 NDUFA7 NDUFB4 NDUFC1 NDUFS1 NDUFV1 NDUFV2 NEBL NECAB2 NEDD8 NEK4 NELL2 NEU1 NEU2 NEUROD1 NEUROG2 NFYB NHERF2 NID1 NID2 NIN NKX2-5 NME1 NMNAT2 NMRK1 NNMT NNT NOD1 NOL7 NONO NOTCH3 NOTCH4 NOX1 NPEPPS NPLOC4 NPTN NR2E1 NR2F1 NR5A1 NRIP3 NRTN NT5DC2 NTF3 NUAK1 NUCB1 NUCB2 NUDT7 NXF2 NXN OAZ1 OCM2 OLFML2A OLFML2B ONECUT1 OPCML OPRL1 OR1A1 OR1A2 OR3A1 OR51E2 OR7A10 ORM1 OSBP OSBP2 OSBPL7 OSM OSR2 OSTF1 OXR1 OXT P2RX7 P2RY13 P3H1 P3H3 P4HB PAGE4 PAH PAICS PALLD PARVA PAX2 PAX7 PBK PCBD1 PCBP1 PCBP2 PCDHA2 PCDHB13 PCDHGA8 PCLO PCNX4 PCSK5 PDCD1LG2 PDHB PDIA3 PDIA6 PDLIM7 PDZD2 PDZK1IP1 PEBP1 PEDS1 PEX12 PEX19 PEX2 PEX5L PFDN2 PFKFB3 PFN1 PFN2 PGAP1 PGR PGRMC1 PGS1 PHACTR4 PHAF1 PHKG1 PIGT PIK3CA PIMREG PJA2 PKD2L1 PKLR PKNOX2 PLA1A PLA2G2A PLA2G3 PLA2G6 PLAAT3 PLAGL1 PLAU PLEKHH3 PLOD1 PLP2 PLPBP PLPP3 PLXND1 PMFBP1 PODNL1 PODXL POLR2E POLR2J2 POLR2K POLR3G POMC POSTN POU2F3 POU3F1 POU3F3 POU4F1 POU5F1B PPA1 PPCS PPFIBP2 PPIB PPIL6 PPM1G PPP1CA PPP1R14B PPP1R16B PPP1R17 PPP1R2C PPP1R3A PPP2CA PPP4R3B PQBP1 PRB4 PRDM8 PRDX1 PRDX6 PREPL PRG4 PRKAR1A PRMT5 PROC PROCR PRODH2 PRP4K PRPH PRX PSAP PSG1 PSMA3 PSMA4 PSMA7 PSMB3 PSMB4 PSMB7 PSMB8 PSMC2 PSMC3 PSMC5 PSMD1 PSMD10 PSMD12 PSMD8 PTCD3 PTH PTK2 PTMA PTOV1 PTP4A2 PTPRK PTPRT PTTG1 PXDN PYGO1 PYY QSER1 RAB11B RAB1A RAB23 RAB2A RAB40A RAB40C RAB6A RAB9A RACGAP1 RAD21 RAD21L1 RAD23A RALY RALYL RAP2B RARRES1 RASGRF1 RBBP4 RBBP9 RBKS RBM12 RBM14-RBM4 RBM41 RBM47 RBMS1 RCHY1 RCN2 RERGL RETN RFC2 RFPL2 RFX3 RFXANK RGL1 RHAG RHOQ RIMS1 RIPK1 RIPK2 RIPOR1 RNASEH2A RNF103 RNF114 RNF13 RNF144A RNH1 ROBO1 RORA RORB RPL35 RPL3L RPN1 RPN2 RPS27L RPS4Y1 RRAD RRN3 RTN2 RTN3 RTN4 RUBCN S100A10 S100A5 S1PR2 SACK1E SACS SAE1 SALL1 SAMD4B SAP130 SART3 SCD5 SCFD1 SCGB2A1 SCNM1 SCP2 SCRN1 SDC1 SDC2 SDF4 SEC13 SEC14L3 SEC24C SEC61A1 SEC62 SELENBP1 SEMA4G SENP7 SERP1 SERPINB1 SERPINH1 SET SGCA SGK2 SGMS1 SH2D3C SH3BGRL SH3BGRL3 SH3BP5 SH3GLB1 SHCBP1 SHCBP1L SHISAL1 SIM1 SIX1 SKIC3 SLBP SLC10A2 SLC10A3 SLC15A3 SLC16A1 SLC18A3 SLC22A2 SLC25A11 SLC25A3 SLC26A3 SLC28A3 SLC29A2 SLC2A2 SLC35A3 SLC35A5 SLC35B1 SLC35F6 SLC39A8 SLC6A9 SLC7A10 SLC9A2 SLC9A7 SLCO1A2 SLPI SMAD7 SMAP1 SMARCA4 SMARCE1 SMC4 SMPX SMR3B SMTN SMURF2 SNRPA SNRPB SNRPC SNTB1 SNX1 SNX13 SNX17 SNX29 SNX5 SNX6 SOBP SOCS5 SOD1 SORBS2 SORCS3 SOX1 SOX17 SP140 SPANXC SPARC SPCS2 SPEF1 SPG11 SPHK2 SPINK2 SPINT3 SPR SPTLC3 SRM SRP72 SRP9 SRPRB SRSF1 SRSF3 SRSF4 SSB SSH1 SSR2 SSR3 SSR4 SSTR3 ST3GAL2 ST3GAL6 STAG2 STAM STAT5B STAU2 STK38L STX10 STX11 STX4 SUCLG1 SUGCT SULT1A2 SULT1E1 SULT4A1 SUPT4H1 SYCE1L SYN3 SYNCRIP SYT12 TACR3 TAGLN TAS2R8 TBC1D22B TBC1D9 TBCB TBCE TBX19 TBX4 TCF7L1 TCF7L2 TDP2 TEK TEX10 TEX12 TGFB1I1 THAP1 THAP3 THOC5 THSD7A TIMM23 TIMP1 TLN2 TLR8 TLX2 TMBIM1 TMCO1 TMED2 TMEM109 TMEM126B TMEM14B TMEM161A TMEM184B TMEM209 TMEM231 TMEM238L TMEM59 TMPRSS2 TMPRSS4 TNC TNFSF15 TNMD TNNC1 TNNT1 TNS1 TNXB TOB1 TOM1L1 TOP2A TOR1AIP1 TOX3 TP53BP2 TP53TG5 TP73 TPBG TPD52 TPD52L1 TPD52L2 TPM1 TPM4 TPO TPX2 TRAF6 TRAM1 TRAPPC2L TREH TREX2 TRHR TRIM27 TRIM28 TRIM44 TRIM46 TRIM9 TRIP10 TRPC3 TRPC4 TSG101 TSHR TSPAN14 TSPAN3 TSSC4 TTK TTLL5 TUBA1A TUBA1B TUBA1C TUBB TUBGCP3 TUFM TULP1 TXLNA TXNRD1 TXNRD2 U2AF1 UBA1 UBE2A UBE2B UBE2C UBE2M UBE2Q1 UBE4A UBL5 UBXN4 UFD1 UGP2 UGT2B28 UNC93A UPF2 UQCR10 UQCRC1 UQCRC2 UQCRFS1 USH2A USP11 USP32 VAMP7 VAMP8 VAV2 VCAN VDAC2 VEZF1 VGLL1 VIL1 VIM VIP VLDLR VNN2 VPS26A VPS28 VPS35 VPS72 VRK1 VTCN1 WASHC3 WBP11 WBP1L WDR26 WDR73 WDR83OS WFDC1 WNT5B WNT8B WSB2 WT1 XCL1 XPO1 XRCC3 XRCC5 XYLT1 YIPF3 YRDC YTHDC2 YWHAB ZBED5 ZC3H14 ZFAND6 ZFPM2 ZG16 ZIC1 ZMPSTE24 ZNF142 ZNF195 ZNF207 ZNF214 ZNF217 ZNF304 ZNF343 ZNF358 ZNF444 ZNF493 ZNF606 ZNF674 ZNF696 ZNF721 ZNF771 ZNHIT2 ZSCAN2 ZWINT ZYX

Column: 41467_2019_9307_MOESM12_ESM.xlsx-Data_9_Lopez-Supplementary_Data_9_Centroids_of_Lopez_MPM_subtypes
Caption: 0.05, AUC > 0.8. The centroids for each classification are reported in Supplementary Data **9**  Supplementary Data 9
Genes (2280): A4GALT AAMDC AAMP AASDHPPT ABAT ABCC8 ABI1 ABLIM1 ABLIM3 ACADM ACAP1 ACBD3 ACE ACKR5 ACOT7 ACP2 ACSL3 ACSL5 ACSM5 ACTL6A ACTL8 ACTMAP ACTN1 ACTR1A ACTR3B ACTR6 ADA2 ADAM12 ADAM8 ADAM9 ADAMTS1 ADAMTS5 ADAMTS6 ADAMTS7 ADAP2 ADCYAP1 ADGRA3 ADGRB1 ADGRB2 ADGRG2 ADGRG3 ADH1A ADH1B ADH1C ADH5 ADH6 ADI1 ADM2 ADNP ADORA2B ADRA2B ADRB2 ADSS2 AFF1 AGAP1 AGBL2 AGK AGL AGMAT AGO3 AGRN AHCYL1 AHDC1 AIF1 AIM2 AKAP5 AKAP9 AKT1 ALAS2 ALCAM ALDH1A1 ALDH1A2 ALDH2 ALDH3A2 ALDH3B1 ALDH5A1 ALDH9A1 ALG5 ALOX5 AMBN AMIGO2 AMN AMZ2 ANK1 ANKH ANKRA2 ANKRD10 ANKRD2 ANKRD27 ANKRD6 ANOS1 ANXA4 ANXA6 ANXA8 ANXA9 AOAH AOPEP AP1S2 AP2M1 AP2S1 AP3S2 AP4M1 AP5M1 APBA1 APEX2 APOB APOBEC3C APOBEC3F APOBEC3G APOL1 APOL3 APOL6 APOM APP AQP1 AQP5 AQP6 AQP7 AQP8 AQP9 ARAP2 ARAP3 ARF6 ARFGAP1 ARHGAP11A ARHGAP19 ARHGAP25 ARHGAP32 ARHGAP44 ARHGAP5 ARHGDIB ARHGEF10 ARHGEF15 ARHGEF16 ARHGEF4 ARHGEF5 ARHGEF6 ARIH1 ARL1 ARL2BP ARL4D ARL5A ARL8B ARMC6 ARMCX1 ARMCX5 ARNT ARPC3 ARPC5L ARSF ARTN ASAP2 ASB9 ASCL3 ASH1L ASH2L ASL ASNS ATF1 ATF4 ATG14 ATG2B ATG3 ATMIN ATOH1 ATOX1 ATP10A ATP1A1 ATP1B1 ATP2A3 ATP5MG ATP5PD ATP5PF ATP5PO ATP6AP1 ATP6V1H ATP7A ATP7B ATP8A1 ATP9A ATR AURKA AVPR2 B2M B3GNT4 B4GALT4 BANF1 BANK1 BANP BATF BATF3 BAX BAZ2B BBOF1 BBS1 BBS10 BBS4 BCAM BCAP31 BCL10 BCL11A BCL11B BCL2A1 BCL2L1 BCL2L13 BET1 BGN BHLHE41 BICC1 BICD2 BICDL1 BICRAL BLK BLVRA BMAL2 BMP7 BNC1 BNC2 BRCA1 BRD3 BRD3OS BTBD1 BTBD3 BTG2 BTG3 BTN3A1 BTN3A3 BUB1 BZW2 C11orf24 C19orf73 C1GALT1 C1QA C1QB C1R C1RL C1S C1orf174 C1orf54 C2CD5 C3 C3AR1 C4A C5orf22 C6 C6orf120 C9orf78 CA11 CA4 CA9 CACFD1 CACNA1A CACNA1H CACNA1I CACNA2D1 CACNB3 CADPS2 CALB2 CALD1 CALML4 CAMKV CAMLG CAMSAP1 CAMSAP2 CAP1 CAPG CARD10 CARD9 CARM1 CARMIL1 CARS1 CASK CASP1 CASP6 CASP8AP2 CAST CAT CBFA2T3 CBR4 CBX1 CBX2 CBX3 CCDC22 CCDC28A CCDC47 CCDC59 CCDC6 CCDC69 CCDC70 CCDC88C CCDC90B CCDC91 CCDC92 CCL19 CCL2 CCL25 CCL4 CCL5 CCL8 CCNB1IP1 CCND1 CCND3 CCNE1 CCNF CCNG1 CCNG2 CCNP CCR1 CCR2 CCR5 CCR7 CCRL2 CCT6A CCZ1B CD14 CD160 CD163 CD19 CD1A CD2 CD200 CD209 CD22 CD247 CD27 CD28 CD2AP CD300C CD33 CD37 CD38 CD3D CD3E CD3G CD4 CD48 CD5 CD52 CD53 CD58 CD6 CD68 CD7 CD72 CD74 CD79A CD79B CD84 CD86 CD8A CD8B CD9 CD96 CDA CDADC1 CDC123 CDC16 CDC20 CDC23 CDC42EP3 CDC45 CDC73 CDCA8 CDH13 CDH3 CDHR1 CDK13 CDK14 CDK7 CDK8 CDKN1A CDKN3 CDON CDX1 CEACAM1 CEBPD CEBPZ CELA2B CELF3 CELSR2 CENPF CENPI CENPM CEP15 CEP170 CER1 CERS2 CETN2 CETN3 CETP CFB CFDP1 CFI CHAC1 CHAD CHCHD3 CHD1L CHD9 CHERP CHFR CHIA CHMP2A CHMP4A CHMP5 CHP1 CHPF2 CHRNG CHST2 CHST4 CHST7 CHST8 CHSY1 CHUK CIDEA CIDEC CITED1 CLCC1 CLCN3 CLDN10 CLDN15 CLDN17 CLDN22 CLEC10A CLEC4A CLEC7A CLIC5 CLIP1 CLIP2 CLNS1A CLU CMA1 CMAS CMC2 CMKLR1 CMTM6 CNDP2 CNIH4 CNKSR1 CNOT1 CNR2 CNTFR CNTN1 COA3 COBL COBLL1 COL10A1 COL11A1 COL4A1 COL4A2 COL4A5 COL5A1 COL9A2 COMT COPB1 COPG1 COPS5 COPS7B COPZ1 COQ4 COQ7 COQ9 CORO1A COTL1 COX15 COX16 COX20 COX5B COX6A2 COX7B CP CPB1 CPEB3 CPNE3 CR1 CR2 CREB3L1 CREM CRHBP CRIPT CRLF3 CRNKL1 CRTAC1 CRTAM CRY1 CRYBB1 CRYBB2 CRYGD CRYL1 CRYZL1 CSAD CSF2RB CSF3 CSGALNACT2 CSK CSNK1E CSPG4 CST3 CST7 CSTB CSTF2 CSTF2T CTNNBIP1 CTNND1 CTRB2 CTSB CTSC CTSE CTSG CTSL CTSS CTSW CTSZ CTTN CUL4A CUX1 CUX2 CX3CL1 CXADR CXCL1 CXCL10 CXCL11 CXCL13 CXCL2 CXCL6 CXCL9 CXCR3 CXCR5 CXCR6 CYB5R3 CYBA CYBB CYFIP1 CYP26A1 CYTH4 DARS1 DAZAP1 DBNDD2 DCAF11 DCAF6 DCAF8 DCLRE1B DCUN1D4 DDAH1 DDHD2 DDO DDR1 DDRGK1 DDX41 DDX42 DECR2 DEF6 DENND2B DENND2D DENND5A DENR DERA DESI1 DESI2 DGKQ DGKZ DHCR7 DHODH DHRS3 DHRS7B DHX29 DHX40 DIO3 DIS3 DKK1 DLG5 DLGAP5 DMTF1 DMXL1 DNAAF1 DNAAF8 DNAH6 DNAH9 DNAJB9 DNAJC13 DNAJC16 DNAJC2 DNAJC22 DNASE1L1 DNASE1L3 DNM1L DNPH1 DOC2B DOCK2 DOCK4 DOK2 DOK5 DOT1L DPF3 DPP3 DPY19L4 DPYD DPYSL3 DRAM1 DRAP1 DROSHA DSG2 DSP DST DTX4 DUSP10 DUSP2 DUSP7 DUX1 DXO DYNC2H1 DYNC2LI1 DYNLT3 DYRK2 DYSF E2F2 E2F4 E2F8 EAPP EBAG9 ECE1 ECE2 ECT2 EDIL3 EDN3 EFHC1 EFHD2 EFNA1 EFNA4 EFNA5 EFNB3 EHD4 EID1 EIF3M EIF4EBP2 ELF1 ELL2 ELMO3 ELOC EMC2 EMCN EMP3 ENAH ENG ENPP1 ENTPD1 ENTPD4 EOGT EP300 EP400 EPB41L4B EPHB1 EPHB4 EPHB6 EPHX1 EPHX2 EPPK1 EPX ERBIN ERCC3 ERCC5 ERI2 ERN1 ESF1 ESPL1 ETAA1 ETS1 EVA1B EXOC1 EXOSC8 EXTL2 EZR F10 F13A1 F3 FA2H FABP4 FADS1 FADS2 FADS3 FAM107A FAM110D FAM168A FAM168B FAM193A FAM20B FAM50A FAM8A1 FANCF FANCL FASLG FASN FASTKD3 FAT1 FAXDC2 FBN2 FBXL12 FBXL2 FBXO11 FBXO16 FBXO2 FBXO21 FBXO28 FBXO3 FBXO46 FBXO9 FCER1G FCER2 FCF1 FCGR1A FCGR2A FCGR3A FCGR3B FCGRT FCMR FCRL2 FFAR2 FGF18 FGF5 FGF7 FGF9 FGL2 FHL3 FHOD1 FHOD3 FKBP11 FKBP15 FKBP9 FLI1 FLII FLNA FLNB FLRT2 FLRT3 FLT3LG FMC1-LUC7L2 FMNL1 FMR1 FN1 FNBP1L FNDC4 FOLR2 FOSL1 FOXC2 FOXD1 FOXL1 FOXN1 FPGT FPR1 FRMD4B FRMPD4 FRY FSTL1 FSTL3 FTL FTO FUBP3 FUT5 FUT7 FXR1 FXYD5 FXYD7 FYB1 FZD1 FZD2 FZD3 FZD8 GALE GALK2 GALNT11 GALNT12 GALNT4 GALNT8 GARRE1 GAS1 GAST GATA6 GATAD1 GATD3 GBE1 GBP1 GBP2 GBX2 GCA GCHFR GCK GCNT1 GDF10 GDF11 GDF15 GET1 GFI1 GFPT2 GFRA4 GGCT GGNBP2 GGPS1 GGT1 GGTLC1 GHITM GHR GIMAP1-GIMAP5 GIMAP4 GIMAP6 GIPR GK GK3 GLDC GLI2 GLRX GLRX2 GLRX3 GLS GLUL GMFG GMIP GNA15 GNAI2 GNB3 GNL2 GNPTAB GOLGA2 GOLGA3 GOLGA6L10 GOLGB1 GOLPH3 GOLPH3L GOSR1 GP1BA GPATCH8 GPD1 GPHN GPR161 GPR171 GPR176 GPR18 GPR27 GPR31 GPR37 GPR65 GPRASP1 GPRC5D GPSM3 GRAMD4 GRB7 GRK2 GRK6 GSG1 GSK3A GSK3B GSTM5 GSTO1 GSTT4 GTF2E1 GTF2H5 GTF2I GTF2IRD1 GTPBP8 GTSE1 GZMA GZMB GZMH GZMK GZMM H2AC6 H2BC12 H2BC12L H2BC9 H3-3A HAAO HABP4 HACD1 HAND2 HAS1 HAUS7 HBA1 HBB HBD HBG1 HBQ1 HCFC1R1 HCK HCLS1 HDC HDDC2 HDGFL3 HEATR1 HECTD3 HECTD4 HERC2 HES1 HEYL HGSNAT HIC1 HIVEP1 HJURP HK1 HK3 HLA-A HLA-B HLA-C HLA-DMA HLA-DMB HLA-DOB HLA-DPB1 HLA-DQB1 HLA-DRA HLA-DRB1 HLA-E HLA-F HLA-G HLTF HMBOX1 HMCES HMG20A HMGA1 HMOX1 HNMT HNRNPA0 HNRNPH2 HOOK1 HOXA6 HOXC8 HP HRH2 HS2ST1 HSD17B6 HSDL2 HSPA1A HSPA9 HSPB6 HSPBAP1 HSPE1 HSPG2 HTATIP2 HTR1B HTR5A IBTK ICAM2 ICAM3 ICE1 ICOS ID2 ID4 IDH1 IDO1 IER5 IFI30 IFNG IFNGR2 IFRD1 IFT140 IFT57 IFT81 IFT88 IGF1R IGF2BP2 IGFALS IGFBP3 IGFLR1 IGH IGK IGLL5 IGSF6 IKBKE IKZF1 IL10RA IL12A IL12RB1 IL18RAP IL1R1 IL21R IL25 IL27RA IL2RA IL2RG IL32 IL4I1 IL6 IL7R ILF3 ILK IMP3 IMPA1 IMPDH1 INHBA INO80D INPP1 INPP4A INPP4B INPP5F INPPL1 INTS13 INTS8 IPCEF1 IQCE IQGAP2 IRAG2 IRF1 IRF4 IRF8 ISG20 ISOC2 ITGA10 ITGA2 ITGA5 ITGAL ITGAM ITGB1 ITGB2 ITGB5 ITGB7 ITIH1 ITK ITM2A ITM2B ITM2C IVD IVL JADE1 JADE3 JAK3 JARID2 JCAD JCHAIN JMJD1C JMJD6 JRKL JUP KARS1 KBTBD2 KCNA3 KCNC4 KCND3 KCNIP1 KCNJ2 KCNK1 KCNK10 KCNMA1 KCNN3 KCNN4 KCNS1 KCTD17 KCTD2 KCTD3 KDM3A KDM5B KDM5C KDR KDSR KHDC4 KHDRBS1 KIAA0930 KIF13A KIF14 KIF15 KIF18B KIF20A KIF3C KIF4A KIR2DL4 KIR2DS3 KLC2 KLF10 KLF15 KLHDC10 KLHL2 KLHL27 KLK10 KLK11 KLRB1 KLRC4-KLRK1 KLRD1 KLRG1 KMO KMT5B KNOP1 KPNA2 KPNB1 KRAS KRIT1 KRT14 KRT19 KRT33A KRT5 KRT6A KRT9 KYNU LACTB2 LAG3 LAIR1 LAIR2 LAMA4 LAMA5 LAMB1 LAMC3 LAP3 LAPTM5 LARP6 LASP1 LAT LAX1 LBP LBR LCK LCMT2 LCP1 LCP2 LFNG LGALS2 LGALS3 LGALS8 LGALS9 LGI2 LHX6 LIG1 LILRA4 LILRB1 LILRB2 LILRB4 LIMD2 LIMK2 LIMS2 LIN37 LIPE LMBRD1 LMNB2 LNPEP LOXL1 LOXL2 LPAR3 LPCAT1 LPGAT1 LPO LPXN LRBA LRCH3 LRP2 LRP5 LRPPRC LRRC1 LRRC40 LRRFIP1 LSM14A LSM3 LSM5 LSP1 LSR LTA LTB LTBP1 LTBP3 LTF LTK LTN1 LUC7L3 LUZP1 LY9 LYN LYRM1 LYST LZTFL1 M6PR MACF1 MAEA MAFB MAGI1 MAOA MAP2K6 MAP3K10 MAP3K14 MAP3K20 MAP3K8 MAP4K1 MAP4K3 MAP7D1 MAP7D3 MAPK6 MAST1 MAST2 MAST4 MAX MCAM MCCC2 MCFD2 MCM5 MCTP2 MDH1 MEAF6 MEAK7 MECOM MED13L MED15 MED23 MED27 MED4 MED7 MEF2A MEF2B MEIS2 MEN1 MEST METTL9 MFAP2 MFAP4 MFAP5 MFF MFGE8 MFHAS1 MFNG MIA MIA3 MICALL1 MICALL2 MICB MICU2 MINPP1 MIS12 MISP MKI67 MKRN1 MLF1 MLX MME MMP17 MMRN2 MMUT MN1 MNDA MNS1 MON2 MORC2 MORC3 MORF4L2 MPDZ MPP1 MPPE1 MPZ MR1 MRC1 MRGBP MRPL17 MRPL19 MRPL22 MRPS10 MRPS14 MRPS35 MS4A1 MS4A4A MS4A6A MSANTD2 MSH3 MSL3 MSLN MSMO1 MSN MSRA MST1 MST1R MTCL1 MTCL2 MTERF3 MTHFD1 MTHFD2 MTIF2 MTMR11 MTMR2 MTPAP MTR MTREX MTX1 MTX2 MUC16 MUC3A MUC6 MYG1 MYH10 MYH13 MYH9 MYL10 MYL12B MYLK MYNN MYO1B MYO1F MYO5A MYO7A MYRF MZB1 N4BP2L1 NAA10 NAA16 NAA40 NAAA NACC2 NAE1 NAGA NAGK NANS NAP1L2 NARF NARS1 NAV2 NBR1 NCAPG NCF1 NCF2 NCF4 NCK1 NCK2 NCKAP1L NCOR2 NCR3 NDE1 NDEL1 NDFIP1 NDOR1 NDUFA13 NDUFA2 NDUFA7 NDUFB1 NDUFB4 NDUFB5 NDUFB7 NDUFC1 NDUFS1 NDUFS3 NECAP2 NEO1 NEUROD4 NFE2 NFE2L2 NFE2L3 NFIL3 NFKB1 NFKBIB NFKBIE NFS1 NGRN NHERF1 NHERF2 NHLRC2 NIBAN1 NINL NIPBL NKG7 NLGN3 NLGN4X NMT2 NMUR1 NNAT NOD2 NOL11 NOS3 NOX4 NPC1 NPEPPS NPL NPR1 NPTN NPY1R NQO1 NR1H3 NR1I2 NR3C2 NR4A2 NR4A3 NRG1 NRIP1 NRN1 NSD2 NSG1 NT5C1B-RDH14 NT5C2 NT5DC2 NTRK1 NUAK1 NUMA1 NUP107 NUP133 NUP153 NUP42 NUP85 NXPE4 NXPH3 OARD1 OAS2 OASL OBSL1 ODR4 OGN OLA1 OLFML1 OLFML2A OPA1 ORAI2 ORC1 ORC3 ORC4 OSBPL11 OSBPL2 OSBPL9 OSGIN1 OSTF1 P2RX1 P2RX5 P2RY6 P3H1 P3H4 P4HA1 P4HA2 PADI1 PAIP1 PAIP2B PAK1IP1 PAK6 PALM PALM2AKAP2 PAOX PAQR3 PARM1 PARP16 PARP8 PATJ PAWR PAX5 PAX9 PAXIP1 PBLD PBX1 PCBP4 PCDHA1 PCDHGA1 PCDHGA3 PCDHGA9 PCK2 PCLO PCMTD2 PCNP PCNX4 PCTP PDCD1 PDCD1LG2 PDE1B PDE6B PDGFA PDHX PDK1 PDLIM4 PDLIM7 PDP1 PDPN PDZD2 PDZD7 PDZK1IP1 PEA15 PECAM1 PEX19 PEX2 PEX5L PFDN2 PFDN5 PFKFB1 PFKP PFN1 PFN2 PGA3 PGAP1 PGLS PGM1 PHACTR1 PHF10 PHF11 PHF20 PHF3 PHGDH PHLDA2 PHLPP2 PHOX2A PHTF2 PHYHIP PI4K2A PIERCE1 PIGF PIGG PIGR PIK3C2A PIK3C2B PIK3CB PIK3CD PIK3CG PIK3IP1 PIK3R3 PIK3R5 PIM2 PIMREG PIP4K2A PIP4K2C PIP5K1B PITPNB PIWIL2 PJA2 PLA2G12A PLA2G15 PLA2G2A PLA2G2D PLA2G4C PLAAT4 PLAT PLAU PLCB1 PLCG1 PLD1 PLEK PLEKHB2 PLEKHO1 PLEKHO2 PLIN3 PLK1 PLK2 PLK4 PLLP PLSCR4 PLTP PLXNA1 PLXNA3 PLXNB1 PLXND1 PMEPA1 PML PNMA3 PNMA8A PNP PNPLA2 PNPLA4 PNPLA6 PNPO PODXL POGK POGZ POLR2K POLR2L POLR3B POMC PON2 PORCN POT1 POU2AF1 PPA1 PPARG PPFIA1 PPFIA4 PPFIBP1 PPIF PPIP5K2 PPL PPM1H PPP1CB PPP1R13L PPP1R14B PPP1R16B PPP2CA PPP2R5B PRB1 PRB4 PRDM1 PRDM12 PRDX3 PRDX6 PREPL PRF1 PRG3 PRG4 PRH1 PRKCB PRKCD PRKCH PRKCI PRKCQ PRLH PRMT3 PROCR PRODH PROZ PRPF3 PRPF39 PRPS2 PRR13 PRR15L PRR3 PRR5L PRSS16 PRUNE2 PSD PSMB10 PSMB8 PSMB9 PSMC3IP PSMD12 PSMD13 PSME3IP1 PSMF1 PSRC1 PSTPIP1 PSTPIP2 PTAFR PTBP2 PTDSS1 PTER PTGDS PTGER4 PTGIS PTH1R PTK2 PTK7 PTOV1 PTPN1 PTPN18 PTPN22 PTPN3 PTPN7 PTPRC PTPRCAP PTPRF PTPRM PTPRN2 PTPRU PTS PTTG1 PUM1 PUS7 PUS7L PVRIG PXDC1 PYCR1 PYHIN1 QTRT2 R3HDM2 RAB11A RAB20 RAB30 RAB32 RAB3A RAB3IL1 RAB6A RABL2A RAC1 RAC2 RACGAP1 RAD50 RAD51B RAD54B RAD54L RAI1 RAI14 RALA RALGAPA1 RALGDS RAMP2 RANBP6 RANGAP1 RAP1GAP2 RAP2C RAPGEF1 RARRES1 RASA2 RASAL2 RASGRP2 RASSF4 RAX RB1CC1 RBBP7 RBKS RBL2 RBM12B RBM47 RBM8A RBP1 RBP4 RBPJ RCHY1 REC8 REG1A REM1 RENBP RETSAT RFC4 RFK RGL1 RGR RGS10 RGS20 RGS6 RHCG RHOB RHOBTB3 RHOG RHOH RHOT1 RINT1 RIPOR1 RLBP1 RLF RND3 RNF10 RNF103 RNF11 RNF111 RNF13 RNF5 RNF7 RNPEP ROBO4 ROGDI ROR2 RORC RPL22 RPRD2 RPS20 RPS6KC1 RRAD RRAGD RRAS2 RRN3 RS1 RSAD1 RSL1D1 RSPH6A RSRP1 RSU1 RTN3 RUFY2 RUNX3 RUSC2 RWDD3 S100A11 S1PR4 SAC3D1 SAMD4A SAMHD1 SASH3 SBSPON SCAF8 SCAMP5 SCMH1 SCN2A SCNN1A SCO2 SCP2 SCPEP1 SCRIB SDC3 SDHC SDHD SEBOX SEC14L3 SEC16A SEC23B SEC24B SEC31A SECISBP2L SEL1L3 SELENBP1 SELL SELPLG SEMA3C SEMA4A SEMA5A SEMA6C SENP6 SERINC5 SERP1 SERPINA1 SERPINA3 SERPINA4 SERPINA5 SERPINB1 SERPINB6 SERPINE1 SERPINI1 SERTAD2 SETD5 SETD6 SETMAR SF3A3 SF3B4 SFT2D2 SGCA SGMS1 SH2B3 SH2D1A SH2D2A SH3BGRL3 SH3BP1 SH3PXD2A SH3YL1 SHB SHC2 SHMT2 SHOC2 SHTN1 SIAH1 SIDT1 SIGLEC1 SIK2 SIN3B SIPA1L3 SIRPG SIT1 SKAP1 SKI SKIC3 SLA SLAMF1 SLAMF7 SLAMF8 SLC10A3 SLC13A2 SLC15A3 SLC16A1 SLC16A3 SLC1A4 SLC1A5 SLC22A1 SLC22A11 SLC22A5 SLC22A8 SLC24A2 SLC24A3 SLC25A13 SLC25A36 SLC25A37 SLC26A1 SLC26A2 SLC28A3 SLC31A1 SLC31A2 SLC33A1 SLC35A1 SLC35A5 SLC35D2 SLC35E2B SLC38A3 SLC38A4 SLC38A6 SLC39A8 SLC48A1 SLC4A2 SLC5A1 SLC67A1 SLC6A13 SLC6A16 SLC7A2 SLC7A4 SLC7A5 SLC7A8 SLC9A1 SLC9A6 SLCO2B1 SLK SLPI SLTM SMAD7 SMAGP SMAP1 SMARCA2 SMCO4 SMN1 SMNDC1 SMTN SMURF2 SNX1 SNX11 SNX24 SNX4 SNX6 SOCS1 SOCS5 SOD3 SORBS1 SORBS2 SOX1 SOX10 SOX18 SOX21 SOX4 SP140 SPAG16 SPAG9 SPCS2 SPEG SPEN SPG11 SPHK1 SPIB SPINT1 SPMAP2 SPN SPOCK1 SPOCK2 SPP1 SPR SPRR1A SQOR SREK1 SRGAP2 SRGN SRPK3 SRPX2 SRSF11 SS18L1 SSB SSBP1 SSBP3 SSH1 SSH3 SSR1 SSR4 ST3GAL1 ST3GAL5 ST6GAL1 ST6GALNAC4 ST8SIA4 STAG2 STAM STAMBP STAR STAT4 STAT5B STC2 STEAP1B STIL STK10 STK26 STK38L STK4 STMN4 STOM STON1 STRA6 STRN4 STUM STX11 STXBP3 SUCLG2 SUCO SULT1A1 SULT1A2 SULT1E1 SUN1 SV2A SYBU SYK SYNE3 SYNJ1 SYNJ2 SYNJ2BP SYT11 SYT17 SYT2 TAB2 TACR2 TACR3 TADA2A TAF11 TAF1D TAF2 TAF6 TALDO1 TAOK3 TAP2 TAPBPL TARDBP TARP TASP1 TBC1D2B TBC1D5 TBC1D9 TBCA TBCD TBCE TBX21 TCEAL4 TCERG1 TCF7L2 TCL1A TCN2 TCTN3 TDG TDP2 TEAD3 TENM3 TENT5C TERF1 TESC TFEC TFF2 TGFB1 TGFB1I1 TGIF1 TGM1 TGM2 TGS1 THBS2 THBS3 THEMIS2 THOC5 THOC7 THOP1 TIA1 TIGAR TIMP4 TIPRL TKFC TLL2 TLR1 TLR2 TLR6 TLR8 TM2D3 TM4SF1 TM4SF4 TM4SF5 TM6SF2 TMCC1 TMCO1 TMED7 TMEM106B TMEM11 TMEM121 TMEM132A TMEM140 TMEM14A TMEM14B TMEM158 TMEM164 TMEM184B TMEM267 TMEM268 TMEM39B TMEM41B TMEM50A TMEM54 TMEM59L TMEM80 TMF1 TMPRSS4 TMPRSS5 TMPRSS6 TMSB10 TMX4 TNC TNFAIP3 TNFRSF10D TNFRSF11B TNFRSF13B TNFRSF14 TNFRSF17 TNFRSF9 TNFSF10 TNFSF13 TNFSF4 TNIP1 TNKS TNXB TOB1 TOM1L1 TOP2A TOPBP1 TOR1AIP2 TOX TP53TG5 TP73 TPD52L1 TPST2 TRA2A TRADD TRAF1 TRAF2 TRAF3IP2 TRAF3IP3 TRAM1 TRAM2 TRAPPC2L TRAPPC4 TRAT1 TREH TRIM14 TRIM2 TRIM24 TRIM3 TRIM5 TRIP10 TRIP4 TRIT1 TRMT11 TRMT1L TRMT61B TRMU TRPM4 TRPM6 TRPV2 TRPV5 TRRAP TSEN2 TSHZ2 TSNAX TSPAN14 TSPAN3 TSPAN32 TSPAN4 TSPO TSPYL1 TSSK2 TTC23 TTC28 TTK TUB TUBA1A TUBA1B TUBA1C TUBA3C TUBA4A TUBB2B TUFT1 TUG1 TULP1 TULP3 TVP23B TXNRD2 TYMP TYROBP TYW1 U2SURP UBA2 UBA3 UBAP2 UBASH3A UBE2C UBE2L6 UBE2NL UBE2Z UBE3C UBE4A UBQLN3 UBTD1 UBXN4 UBXN7 UCP2 UEVLD UFD1 UGCG UGDH UGP2 ULBP2 ULK2 UNC119 UNC119B UNG UPF3B UPK1B UPK3B UPP1 UQCRC2 UROD USP3 USP47 USP8 USP9X UTP25 UTRN VAMP5 VAMP8 VAPB VASH2 VAV1 VCAN VCL VCY VEGFC VEZF1 VGLL3 VGLL4 VIM VIPR1 VLDLR VPREB3 VPS37C VPS4B VPS54 VRK3 VSIG4 VSX1 VWA1 WARS1 WASF1 WASL WBP1L WDR11 WDR37 WDR44 WDR45B WDR47 WDR73 WDR77 WFDC2 WIPF1 WNT11 WRN WT1 WWC3 WWOX XBP1 XCL1 XPA XPO1 XPO6 XPOT YBX2 YEATS2 YES1 YTHDC2 YTHDF1 YTHDF3 ZAP70 ZBED5 ZBED8 ZBP1 ZBTB32 ZBTB38 ZC2HC1A ZC3H4 ZCCHC10 ZCCHC14 ZCCHC8 ZDHHC13 ZDHHC7 ZFAND6 ZFC3H1 ZFPM2 ZFTA ZKSCAN7 ZMAT5 ZMYM4 ZNF112 ZNF117 ZNF12 ZNF146 ZNF148 ZNF217 ZNF223 ZNF226 ZNF23 ZNF280B ZNF280D ZNF292 ZNF3 ZNF302 ZNF304 ZNF395 ZNF43 ZNF432 ZNF451 ZNF468 ZNF512B ZNF532 ZNF562 ZNF587B ZNF606 ZNF623 ZNF638 ZNF692 ZNF747 ZNF783 ZNF83 ZNF835 ZNF84 ZNHIT6 ZSCAN31 ZSWIM1 ZZZ3

Column: 41467_2019_9307_MOESM6_ESM.xlsx-Data_3_A-Unnamed_1
Caption: or in MMS, were significantly positively correlated with the E-score or S-score. In particular UPK**3**  Supplementary Data 3
Genes (79): ABLIM1 ACOX1 ADH1A ADH1B ADH1C ADH4 ADH5 ADH6 ALDH1A2 ALDH2 ALDH9A1 B9D1 BBS1 BBS12 BBS2 BBS4 BTC C3 C4A C4B C4BPA CD151 CD46 CDH1 CEP290 CFI CLDN12 CLDN15 CLDN22 CRB3 DHRS3 DYNC2H1 DYNC2LI1 EGFR ERBB2 F11R IFT140 IFT38 IFT43 IFT70A IFT80 IFT88 ITGB4 KRT5 LAMA3 LAMA5 LAMB3 LPCAT3 MKS1 NCK1 NRG2 NRG4 OFD1 PARD6B PATJ PEX11A PEX12 PEX19 PEX2 PEX5L PLA2G12A PLA2G2A PLA2G4A PLA2G6 PLAAT3 PLB1 PRKCI PROS1 PTK2B RDH10 RHOD SCP2 SRGAP2 TCTN1 TCTN2 UNC119B VTN WDR19 ZFAND6

Column: 41467_2019_9307_MOESM6_ESM.xlsx-Data_3_B-Unnamed_1
Caption: or in MMS, were significantly positively correlated with the E-score or S-score. In particular UPK**3**  Supplementary Data 3
Genes (234): ACD ACTN1 ACTN4 ACVRL1 ADA ADM ADSL AKT1 ALKBH5 ANKRD1 APAF1 ASCL2 ATRIP BACH1 BAK1 BAX BCL2L1 BDNF BID BLM BRCA1 BRCA2 BRIP1 BUB1 BUB1B BUB3 CAV1 CCBE1 CCNA2 CCNB1 CCNB2 CCND1 CCNE1 CCNE2 CD24 CD274 CDC20 CDC25A CDC25C CDC27 CDC45 CDC7 CDK1 CDK6 CHEK1 COL1A1 COL1A2 COL4A1 COL4A2 COL6A1 COL6A2 COL6A3 CTLA4 CTNNB1 DDIT4 DKC1 DLL4 DNA2 DUSP3 DYRK2 E2F1 E2F2 E2F3 E2F7 ECM1 EME1 ENG ERCC1 ERCC2 ESPL1 ETS1 EZH2 F2R F2RL3 FEN1 FLNA FLT1 FLT4 FN1 FNDC1 FOXC2 FOXP3 FZR1 GADD45A GAS6 GDNF GIMAP5 GLIPR2 GNA13 GNB1 H4C1 HDAC1 HDAC2 HEY1 HEYL HIF1A HIPK1 HSPG2 IDO1 IL2RA IL4R ITGA1 ITGA10 ITGA11 ITGA2 ITGA5 ITGAV ITGB1 ITGB3 JAK3 KCNMA1 LAG3 LAMC1 LIG1 LILRB1 LILRB2 LONP1 LOXL2 MAD2L1 MAP2K1 MAPK14 MAPK8 MCM3 MCM4 MCM5 MCM6 MCM7 MMP14 NBN NKX3-1 NOG NOS2 NOS3 NOTCH1 NOX4 NPPC NRARP NRP1 NRP2 ORC1 ORC6 PAG1 PAK2 PAM PARVB PCBP4 PCNA PDCD1LG2 PDGFA PDGFB PDGFRB PDLIM1 PKMYT1 PLAT PLAU PLK1 PLOD1 PMAIP1 PML POLA1 POLD1 POLE POLE2 PRIM1 PRIM2 PRKAA1 PRKCA PRKD2 PSMA6 PSMA7 PSMB6 PSMB7 PSMC1 PSMC3 PSMC4 PSMD11 PSMD2 PSMD6 PSMD8 PSMD9 PSME4 PTTG1 PXN RAD51 RAMP2 RBL1 RBPJ RFC2 RFC3 RHOA RMI1 RMI2 RPA1 SDC2 SERPINE1 SLC29A1 SLX4 SMC1A SNAI2 SOX9 SPARC SRF STAT5B STC1 STC2 TACC3 TBXA2R TEK TGFB1 TGFB1I1 TGFBR1 THBS1 TLN1 TNC TNFRSF10A TNFRSF10B TNFSF10 TNFSF4 TOP3A TRAF2 TWIST1 UBE2D2 UCN2 VASH1 VASP VAV2 VCL VEGFC VHL VSIG4 WEE1 WNT5A XRCC1 YWHAB

Column: 41467_2019_9307_MOESM8_ESM.xlsx-Data_5-Unnamed_2
Caption: Finally, we identified miRNAs with strong positive associations with the S-score, such as miR-3929-3/**5**  Supplementary Data 5
Genes (174): ABLIM1 ACTN4 ADH1B ADH5 AKT1 ALDH2 ALDH9A1 BAK1 BAX BID BIK BRCA1 BRIP1 BUB1 BUB3 C3 CCBE1 CCNA2 CCNB1 CCND1 CCND2 CCNE1 CD274 CD46 CDC20 CDC25A CDC27 CDH2 CDK1 CDK6 CDS1 CFI CHEK1 CLDN12 COL1A1 COL1A2 COL3A1 COL4A1 COL4A2 COL5A2 COL6A1 COL6A3 CTNNB1 CYBRD1 DLC1 DLL4 DNAJB4 DSP DST DYNC2H1 DYNC2LI1 DYRK2 E2F3 E2F7 EPB41L4B ERBB2 ETS1 EZH2 FBN1 FEN1 FERMT2 FLNA FLT1 FN1 FOXC1 FST FSTL1 GNA13 GREM1 HAS2 HDAC2 HIF1A HIPK1 HMGA2 IFI30 IFT38 IGFBP3 ITGA11 ITGA5 ITGAV ITGB1 KANK2 KCNMA1 KIAA0040 LAMC1 LIG1 LOXL2 LTBP1 MAD2L1 MAP2K1 MAPK8 MCM3 MCM7 MME MMP9 MST1R MYO1D MYO5C NCK1 NDRG1 NEBL NID1 NOTCH1 NR2F2 NRP1 OCLN ORC6 PAK2 PAM PARD6B PATJ PCNA PDGFC PDGFRB PEX5L PKMYT1 PLA2G12A PLA2G4A PLAU PLK1 PLPP3 PMAIP1 PML PMP22 POSTN PRKAA1 PRKCA PRKCH PRKCI PRRX1 PSMA7 PSMC4 PSME4 PTX3 RBL1 RBPJ RHBDF2 RHOA RORA RPS6KA1 SCP2 SDC2 SERPINE1 SLC29A1 SLPI SNAI1 SNCA SOX9 SPARC SRF STARD13 STAT5B TBX3 TCF4 TGFB1 TGFB2 TGFBR1 THBS1 THY1 TNC TNFRSF10B TPM1 TRAM2 TSHZ1 TSPAN1 UBE2D2 UGDH VAV2 VCL VEGFC VIM WWC1 YWHAB ZBTB38
